Gene lists read by software from the paper's tables and supplementary files (Rummagene). Names were converted to human gene symbols, whatever the organism studied; row order is not kept.

Genes (13): BCL11B, COL11A1, COXFA4L2, DOP1B, GPM6A, HS6ST3, NAA11, NEK1, PDIA6, PTGIS, RPS27L, TBC1D2, TTLL11
Column: media-2.xlsx-Table_S7-Unnamed_5
Caption: for mean reaction time and no significant loci for PAL and TMT-B (Figure 1; **Supplementary Table 1**)

Genes (10): APH1B, CEBPZ, CPD, GABBR2, HIRIP3, JADE1, PLEKHJ1, RUFY1, SLC2A2, STAC3
Column: media-2.xlsx-Table_S7-Unnamed_6
Caption: for mean reaction time and no significant loci for PAL and TMT-B (Figure 1; **Supplementary Table 1**)

Genes (7): AMH, ATP6V1C2, FIMP1, HNRNPH1, NDUFAF7, R3HDM2, SCLT1
Column: media-2.xlsx-Table_S7-Unnamed_7
Caption: for mean reaction time and no significant loci for PAL and TMT-B (Figure 1; **Supplementary Table 1**)

Genes (5): AP3D1, C4orf33, PPP4C, QPCT, TBC1D5
Column: media-2.xlsx-Table_S7-Unnamed_8
Caption: for mean reaction time and no significant loci for PAL and TMT-B (Figure 1; **Supplementary Table 1**)

Genes (15): CCDC117, CD14, COQ10B, MAPRE3, NUDT22, PFDN5, PPA2, PURB, RAD23A, SLC39A8, SREBF1, UBE2D3, UBE2Z, VCP, ZBTB39
Column: media-2.xlsx-Table_S8-Unnamed_13
Caption: for mean reaction time and no significant loci for PAL and TMT-B (Figure 1; **Supplementary Table 1**)

Genes (17): AAAS, ACD, AGBL5, BANK1, CORO6, DRC3, FANCG, HSPD1, MACROD1, MYO1A, NFIX, NOCT, PHF1, RPS27, SLC9B2, SNF8, XBP1
Column: media-2.xlsx-Table_S8-Unnamed_14
Caption: for mean reaction time and no significant loci for PAL and TMT-B (Figure 1; **Supplementary Table 1**)

Genes (15): ATPAF2, BDH2, CUTA, GIP, HSPE1-MOB4, KCNJ11, KHK, MGARP, NDUFA2, NEMP1, OGDH, PARD6A, PIGO, SP7, TTC28
Column: media-2.xlsx-Table_S8-Unnamed_15
Caption: for mean reaction time and no significant loci for PAL and TMT-B (Figure 1; **Supplementary Table 1**)

Genes (13): C16orf86, CGREF1, DNAJB5, DRG2, MANBA, MOB4, NCR3LG1, NDUFC1, RIOX1, STAT6, STIP1, TMCO6, ZNRF3
Column: media-2.xlsx-Table_S8-Unnamed_16
Caption: for mean reaction time and no significant loci for PAL and TMT-B (Figure 1; **Supplementary Table 1**)

Genes (13): BOLL, CALCOCO2, CENPE, CHEK2, HARS2, MYO15A, RPS17, SLC35F6, SP1, SPATA31D1, TAC3, VPS52, ZFYVE1
Column: media-2.xlsx-Table_S8-Unnamed_17
Caption: for mean reaction time and no significant loci for PAL and TMT-B (Figure 1; **Supplementary Table 1**)

Genes (11): AMHR2, ANKRD44, CENPA, CISD2, GPR52, PITPNB, PLEKHA7, RAB33B, RAI1, RPS18, THAP11
Column: media-2.xlsx-Table_S8-Unnamed_18
Caption: for mean reaction time and no significant loci for PAL and TMT-B (Figure 1; **Supplementary Table 1**)

Genes (13): DPYSL5, ELF2, GID4, PAPLN, PFDN6, PIK3C2A, PRDX6, PRR13, RFTN2, SLC9B1, WDR6, ZNF23, ZNRF3
Column: media-2.xlsx-Table_S8-Unnamed_19
Caption: for mean reaction time and no significant loci for PAL and TMT-B (Figure 1; **Supplementary Table 1**)

Genes (10): ABCC8, ATP5MC2, DENND4B, HEATR4, KLHL20, MARVELD3, NRN1L, PLCL1, TAPBP, ZFYVE21
Column: media-2.xlsx-Table_S8-Unnamed_21
Caption: for mean reaction time and no significant loci for PAL and TMT-B (Figure 1; **Supplementary Table 1**)

Genes (8): CREB3L4, CTRL, GOLGA6L10, NDUFAF3, PCBP2, RBM25, SYNGAP1, ZNF821
Column: media-2.xlsx-Table_S8-Unnamed_23
Caption: for mean reaction time and no significant loci for PAL and TMT-B (Figure 1; **Supplementary Table 1**)

Genes (7): ATF7, LTAP1, NUMB, PSMB10, SERPINC1, ZBTB9, ZNF19
Column: media-2.xlsx-Table_S8-Unnamed_25
Caption: for mean reaction time and no significant loci for PAL and TMT-B (Figure 1; **Supplementary Table 1**)

Genes (7): CHST4, COA8, DCAF4, KLHDC8B, SLC12A4, SRA1, UBAP2L
Column: media-2.xlsx-Table_S8-Unnamed_26
Caption: for mean reaction time and no significant loci for PAL and TMT-B (Figure 1; **Supplementary Table 1**)

Genes (5): AP1G1, DDX28, GOLGA6L9, IK, NUP210L
Column: media-2.xlsx-Table_S8-Unnamed_28
Caption: for mean reaction time and no significant loci for PAL and TMT-B (Figure 1; **Supplementary Table 1**)

Genes (24): ASAP1, CCDC85A, CDH13, CLMB, CRK, CTDP1, GULP1, HMOX2, IMMP2L, LARGE1, MOB2, MYD88, MYO18A, PCLO, PHF23, PSMA4, RCOR2, SAMD3, SEMA6D, SEPTIN4, SERGEF, SLCO3A1, SNCA, SPPL3
Column: media-2.xlsx-Table_S9-Unnamed_7
Caption: for mean reaction time and no significant loci for PAL and TMT-B (Figure 1; **Supplementary Table 1**)

Genes (12): ACAA1, CDIP1, CEP170, CLDN7, DNAJC3, NUFIP2, PSMB2, RNF111, SLC25A12, SMU1, SNORC, SPINDOC
Column: media-2.xlsx-Table_S9-Unnamed_10
Caption: for mean reaction time and no significant loci for PAL and TMT-B (Figure 1; **Supplementary Table 1**)

Genes (10): DLEC1, DNAJA1, GIGYF2, HS6ST3, KIF18A, MARK2, METAP1D, MYO1E, RAMAC, SDCCAG8
Column: media-2.xlsx-Table_S9-Unnamed_11
Caption: for mean reaction time and no significant loci for PAL and TMT-B (Figure 1; **Supplementary Table 1**)

Genes (6): BTAF1, BTBD1, DLG4, KIAA0319L, METTL15, RERE
Column: media-2.xlsx-Table_S9-Unnamed_13
Caption: for mean reaction time and no significant loci for PAL and TMT-B (Figure 1; **Supplementary Table 1**)

Genes (6): ACADVL, CPEB3, OTUB1, SLC45A1, TFAP2E, TM6SF1
Column: media-2.xlsx-Table_S9-Unnamed_14
Caption: for mean reaction time and no significant loci for PAL and TMT-B (Figure 1; **Supplementary Table 1**)

Genes (7): AGO4, CCDC92, ELAVL4, GABARAP, HDGFL3, MACROD1, MSL2
Column: media-2.xlsx-Table_S9-Unnamed_15
Caption: for mean reaction time and no significant loci for PAL and TMT-B (Figure 1; **Supplementary Table 1**)

Paper: PMC10680895
